Paper: PMC6390240
Gene lists read by software from the paper's tables and supplementary files (Rummagene). Names were converted to human gene symbols, whatever the organism studied; row order is not kept.

Column: ECAM2019-7518374.nxml--Gene
Caption: drug agent. We further predicted 38 potential targets of baicalein including TP53 and CDK1 (**Table 3**)  Predicted targets of baicaleinPTGS1ARPTGS2HSP90AA1HSP90AB1PRKACADPP4PIK3CGPDE3APRSS1NCOA2NCOA1CALM1RELAAKT1VEGFABCL2FOSBAXMMP9CASP3TP53HIF1AFOSL1FOSL2CDK1CCNB1MPOAHRIGF2CYCSALOX12NFATC1TDRD7EGLN1NOX5FABP5APOD
Genes (70): AARS1, ACAD11, ALDH1A3, ARG2, ASNS, BMP6, CARS1, CASTOR2, CCL2, CFAP263, CHAC1, CLDN1, CLGN, CMKLR2, CTH, DDIT3, ERRFI1, ETV5, GADD45A, GDF15, GFPT1, GLP2R, H1-1, H2AC4, H3C1, HERPUD1, HSPA1A, HSPA1B, JAG1, KIF20A, LXN, MIA2, MOCOS, MYPN, NFIL3, NIBAN1, NPY4R, NR1D2, NUPR1, OLFML1, OSBPL6, PCK2, PDE10A, PHGDH, PIERCE2, PMAIP1, PSAT1, PXK, PYROXD1, RND3, S100A4, S1PR3, SCNN1A, SEL1L3, SESN2, SGTB, SLC22A15, SLC7A11, SLFN5, STC2, TMT1A, TRIB3, TRIM2, TSEN15, TUBE1, ULBP1, WARS1, XBP1, XPOT, ZNF831

Column: ECAM2019-7518374.nxml--Gene_symbol
Genes (38): AHR, AKT1, ALOX12, APOD, AR, BAX, BCL2, CALM1, CASP3, CCNB1, CDK1, CYCS, DPP4, EGLN1, FABP5, FOS, FOSL1, FOSL2, HIF1A, HSP90AA1, HSP90AB1, IGF2, MMP9, MPO, NCOA1, NCOA2, NFATC1, NOX5, PDE3A, PIK3CG, PRKACA, PRSS1, PTGS1, PTGS2, RELA, TDRD7, TP53, VEGFA
